Paper: PMC10177130
Gene lists read by software from the paper's tables and supplementary files (Rummagene). Names were converted to human gene symbols, whatever the organism studied; row order is not kept.

Column: cells-12-01314.nxml--ZFPs
Caption: accurately regulate the expression of downstream ZFPs and further affect the progression of GC (**Table 2**)  The typical interaction between microRNAs and ZFPs in GCZNF521ZNF139ZNF24ZBTB4SnailKLF6MZF1ZNF217ZFX
Genes (44): KLF9, ZNF852, TWIST1, ZNF471, MORC2, KLF12, MZF1, KLF4, GLIS2, ZBTB4, DZIP1, RNF43, ZKSCAN1, ZNF331, CTCF, RNF2, ZNF382, ZEB2, RNF114, ZFP64, KLF8, GLI2, GLI1, ZFP82, TNFAIP3, ZEB1, ZNF460, ZC3H15, ZNF703, KLF6, SPOP, ZNRF3, ZIC1, PLAGL2, ZBTB20, ZNF479, ZNF280B, ZNF143, RPS27, ZFX, ZNF521, ZHX2, RNF180, ZNF24

Column: cells-12-01314.nxml--Targets
Genes (8): ZKSCAN1, ZNF217, ZNF521, MZF1, ZFX, ZNF24, KLF6, ZBTB4
